Paper: PMC10920361
Source: Rummagene, which extracts columns of genes from supplementary tables. Genes are given as human symbols even where the study used another organism, and not in the table's order.

Column: main.nxml-Table_2-Target_name
Genes (6): CAV1, CTNNB1, FN1, ITGB1, JUN, SMAD3

Column: main.nxml-Table_2-Target_name_1
Genes (5): EGFR, ESR1, SDC1, SMAD7, TGFB1
